Paper: PMC6501409
Gene lists read by software from the paper's tables and supplementary files (Rummagene). Names were converted to human gene symbols, whatever the organism studied; row order is not kept.

Column: 12885_2019_5650_MOESM1_ESM.docx-0-Gene; 12885_2019_5650_MOESM1_ESM.docx-2-Gene
Caption: were most frequently found in TP53 (65.5%) followed by APC (64.4%), KRAS (48.3%), FBXW7 (**1**)  Table S1. Mutation rate of 40 genes included in the study. Table S2. Mutation rate of critical pathways according to histology. Table S3. Survival after recurrence according to each gene mutation. (Genes with mutation rate over 5%). Table S4. Detailed profile of TGF-β pathway mutation. (DOCX 60 kb)
Genes (39): ACVR1B, ACVR2A, AMER1, APC, ARID1A, ATM, AXIN2, BRAF, CTNNB1, DKK1, DKK2, DKK3, DKK4, EGFR, ERBB2, ERBB3, ERBB4, FBXW7, FZD10, HRAS, IGF1R, INS-IGF2, IRS2, KRAS, MTOR, NRAS, PDGFRA, PIK3CA, PIK3R1, PTEN, SMAD2, SMAD3, SMAD4, SOX9, SRC, TCF7L2, TGFBR1, TGFBR2, TP53

Column: 12885_2019_5650_MOESM1_ESM.docx-3-GENE
Genes (7): ACVR1B, ACVR2A, SMAD2, SMAD3, SMAD4, TGFBR1, TGFBR2
